Paper: PMC7774862
Gene lists read by software from the paper's tables and supplementary files (Rummagene). Names were converted to human gene symbols, whatever the organism studied; row order is not kept.

Column: ppat.1009023.s001.xlsx-Sheet1-Unnamed_3
Caption: and CRKL which have been shown to be affected by cellular expression of LMP1 (**S1 Table**)  Predicted protein targets for the microRNA enriched pathways.(XLSX)  Click here for additional data file
Genes (8): PTEN, THBS2, VAV3, PAK2, CRKL, MAPK1, GSK3B, PIK3R1

Column: ppat.1009023.s001.xlsx-Sheet1-Unnamed_4
Caption: and CRKL which have been shown to be affected by cellular expression of LMP1 (**S1 Table**)  Predicted protein targets for the microRNA enriched pathways.(XLSX)  Click here for additional data file
Genes (10): MAPK1, GSK3B, PTEN, RUNX1T1, CDK6, CRKL, WNT7B, PIAS2, PIK3R1, SMAD4

Column: ppat.1009023.s008.xlsx-Sheet1-Unnamed_2
Caption: three independent biological replicas with about 140 proteins unique to the vesicles containing LMP1 (**S1 Data**)  Proteomic analyses of HK1 WT EVs and HK1 LMP1 EVs.All proteins identified during mass spectrometry comparing HK1 WT EVs and HK1 LMP1 EVs.(XLSX)  Click here for additional data file
Genes (1589): AHCYL1, PSMD10, KDF1, TGM3, UXS1, SRSF8, ARF1, TLN2, NGFR, SNX6, ARRDC1, DIP2A, KRT18, LRRC15, TRADD, GNAO1, OLA1, H2AC6, CDC42SE2, AGTRAP, FARSB, PSMC5, ATP6V1B2, ZNRF1, PTPRC, SEPTIN11, PTPRF, GLIPR1, EIF4E, KRT75, MYH9, ATP2B4, SLC37A2, SEC14L2, FGFR2, PFDN5, ITGB4, SPECC1, EIF4G1, ALDOA, RPS16, YWHAE, PDZD11, RAP2B, S100A6, MARK2, ANXA3, UBB, NQO1, PCNA, COL6A2, MAP4K4, S100A10, ULK3, ALDH3A1, ANTXR2, AKR1A1, FDPS, ARF6, STXBP3, AARS1, DLL1, CCT4, SNRPN, ANXA2, GNAI3, P4HB, LRRC1, PHACTR4, DYNLL1, TPP2, CDC42SE1, MAPK3, ATRN, DHFR, MACROH2A2, SSBP1, KRAS, SMC4, CCNY, CAPG, BLVRA, FSCN1, SNX33, TUBB6, NCS1, HPRT1, KRT77, SLC7A5, EVA1A, B2M, EDF1, CTNND1, HSP90B1, TPD52L2, RNF223, RHEB, PDLIM7, HEG1, DIP2B, RASA3, RAB27B, GNB1, KRT83, RAB6A, CTPS1, FLVCR1, CCT3, SLC7A6, YBX1, PSMF1, NRG1, CLTC, CSNK2A1, ERP44, PSMC3, MST1R, LANCL2, PPA1, TLN1, LANCL1, PPIA, ADAM10, UAP1, SERPINE1, C4A, MARCKS, KPNA6, RPS26, RPL27, COL7A1, METAP1, ADAM17, PRPS1, PYGL, PFAS, PI4K2A, SBDS, BASP1, YIPF6, GPI, SNX18, UBA1, ACLY, RPL7A, RAB8A, CMPK1, NUDC, CTNNA1, SNF8, EGFR, EEF1D, CTSD, PDAP1, IARS1, RAB10, LGALS3BP, VAMP4, NME7, PAICS, HNRNPM, VPS25, ROCK1, PSMB3, SH3BP4, LRATD2, CPD, SNX3, TJP1, PSMD1, RAB12, ACTBL2, AK1, SLC2A1, PLAUR, RPS2, SPTLC1, ABCE1, FZD2, F11R, VCP, ARPC5, KRT14, NAP1L4, ALDH3B1, ACVR1, KRT33B, EXOC8, DYNC1LI1, DYNC1I2, RACK1, COPZ1, ITM2B, COL6A3, SKP1, CAD, TPT1, KRT5, STX12, SF3B1, ENAH, BAX, HRAS, SCRN1, CCT6A, CD81, FUT8, ENO1, TMEM51, VPS4B, TNIK, PPP6C, FAT4, EIF2S1, CBR1, PAK6, RPL5, KRT86, IMPDH2, ERC1, SLC3A2, NAGK, PTGFRN, CLU, SDCBP, TMX1, RAB5C, CYFIP1, PTPN6, RAB25, CTNNB1, GNG5, NAMPT, CDV3, COL6A1, NAP1L1, FKBP3, HNRNPU, SCAMP3, TXNL1, ARL15, RHOC, DNAJB6, PCBP1, MCM3, GLRX3, PLXNA1, NCSTN, DAB2IP, PSMB6, CAVIN1, ARPC4, ACTN1, MEAK7, TSPAN4, PARVA, OTUB1, TMEM238, SLCO4A1, SP7, WWP1, DCTN1, DENR, CDK1, MYO10, H2AZ1, PSAP, EBI3, CORO1B, FZD6, CC2D1A, TXNDC17, BCAM, GDF15, PSMD7, PSMD11, SLC31A1, RRAS2, RSPRY1, PSMA4, TSPAN6, RP2, GALE, GMPS, MYH8, TRAPPC3, EPB41L1, RAB38, PTPN11, CSNK1D, CAP1, EIF5A, DECR1, SNRPD1, G6PD, TMED4, LDHA, GLOD4, TNPO1, NDFIP2, NUCLEOLIN, LRP1, SNX27, S100A11, RRAS, PLD2, ZDHHC20, PGLS, SLC35B2, SDC1, XRCC5, GSTO1, GSR, NCKAP1, PDLIM1, FIBP, RAB34, RPL10A, KRT80, KIDINS220, CIB1, GARS1, NRP2, SHMT2, IFIT2, CYSRT1, CCT7, UBE2L3, PRDX1, MISP, CCDC50, DDT, PHLDA3, LTBR, CCDC40, MGAT1, ARL8B, H2BC14, KRT31, BPNT2, NT5E, DNAJB2, CSRP1, TTYH3, RASA2, BUB3, TUBB1, RAB9A, PCBP2, BRK1, PPP2R1A, IGSF8, COPG1, PAK4, CCNYL1, PCDHGC3, VTN, TUBB, STK26, TNFAIP3, HSPA2, SEPTIN2, ALDOC, TMC7, DNAJC13, RSU1, GJA1, SRPX2, EIF4A3, MAP2K2, PHLDA2, SEC22B, SAR1A, RUVBL2, M6PR, LAMB2, MINK1, UBE2L6, KRT6B, GNAS, CPNE3, LMAN1, PPP2R5C, TNFAIP8, RPL24, PRAG1, BAIAP2L1, S100A16, ANXA1, CYRIB, S100A2, VANGL1, SLCO3A1, SLC5A6, MET, FAM3C, SNRPA1, EPB41, RRM1, TRIM29, TMED9, GPC1, RPS25, SNTB2, FLG2, H4C1, WDR1, MBLAC2, CAV1, ATP8B1, DOCK1, PSME2, DSG2, OSTF1, HLA-A, CHMP5, EML2, TUBG1, CARM1, DDX39B, MDH1, FAM177A1, RTN4, MELTF, ABI1, MCTS1, EIF3C, SRC, CACYBP, KRT33A, TMEM237, VAMP3, ADK, NPTN, NANS, RPL13, CCN1, ALDH16A1, TARS1, TNIP1, HSPA4, PLEK, C16orf54, NHSL1, GRHPR, LRP10, PSMC1, EPS15, EHD1, SOD1, THBS3, ATP1A1, GNAI2, EPRS1, VAMP8, BMP1, BOLA2, EHD3, PSMC6, MITD1, PSMB5, PFN2, BLVRB, ITIH2, PCDH1, EREG, PSMA5, MAPRE1, COPS3, DSP, TMC6, CD55, STK24, BNIP3, HSPB1, NEDD4, BCAR1, AP2B1, UMAD1, SNAP29, EIF1, CAVIN3, SRGAP1, SLC16A1, PNPO, WNT10A, FBLN1, NPC1, PLPBP, KIAA0040, MAP2K3, TFRC, GSTP1, UGP2, PSEN1, UNC5B, CFL2, UPP1, ARHGAP5, JAG1, TBCB, PSME3, EPHB4, DSC1, ACP2, ANXA8L1, AP2A2, RPS3A, CKM, TUBA4A, PSMA7, PKP1, KRIT1, EIF4H, COLEC10, COL17A1, CRKL, TIAL1, ARL4C, RPS4X, MOB3A, SLC44A2, DDAH1, AHSA1, TRIM32, TRMT112, CORO1C, LDLR, PROM2, G3BP1, ATP6V1E1, GSTZ1, GDI2, EIF3K, ANO1, ACP1, EXOC7, DERA, GALNT2, DTYMK, SPTBN1, PLAU, GART, GNB2, ANXA7, PTK7, TMED7, NEDD4L, VAT1, RDX, NECTIN1, ADSS2, NOTCH3, SNCG, EIF3I, SEPTIN9, CEMIP2, CSTA, GLG1, YWHAB, STRAP, VPS35, XPO7, CENPF, EIF4G2, FRMD8, SYNGR2, NPC2, ITPA, TCP1, HS3ST1, LAMP2, RPL17, DBI, EIF6, RPS19, AGRN, LLGL1, DSC3, RFTN1, MDK, SLC7A11, PACSIN3, UBE2V1, KRT15, JAK1, GSS, RAB2A, RPS20, PPFIBP1, TAX1BP3, MMP13, RPS9, CEP55, NIT2, PMM2, EPS8, GAR1, CASP14, EIF2S3, UBTD1, C12orf57, VRK1, AIMP2, SERPINB5, CD58, PICALM, ATP2C1, JPT2, HSPG2, SEMA4B, GGCT, STX6, TENM2, PIN1, PSMA3, RPS6, EZR, POSTN, C1QTNF3, CA2, VASP, PVR, ACTN4, FUBP1, TMED10, PRSS23, OLR1, UROD, TM9SF3, IFITM3, SLC39A10, EEF2, AP1S1, PRDX2, PTK2, MTAP, PAFAH1B2, PLXNB2, EXOC6B, GNA15, CHMP6, S100A13, FLOT1, STEAP3, KRT10, PPIL3, STAM, FBLIM1, ISG15, RAP1B, SFXN1, RPS7, PYCARD, NARS1, DNPH1, SCARB2, CFL1, COL12A1, KANK2, DDIT4, H2AC18, MAPRE2, ARHGDIB, PLEKHB2, SMC1A, PKM, PDXK, TIPE1, NPEPPS, NECAP2, LIMS1, SCPEP1, MGAT2, IFIT3, KPNA2, HSPH1, KPRP, VIM, PMVK, PRMT5, PDLIM5, YWHAH, KRT4, RPL12, TAOK1, GPRC5A, SRSF6, LAMB1, LAMA5, DPP3, TXNIP, TOM1L1, CDCP1, MOB1A, CRK, NUMA1, TMEM106B, RHBDF2, SLC4A1, ME2, ITGB5, DAG1, SLC43A3, MAN2A1, RPL18, ADRM1, EPCAM, CPNE2, SEC24C, TPBG, TAX1BP1, SLC9A1, UBE2N, ZC3HAV1, CANX, TACSTD2, RAB22A, CLIC1, OAS1, ABCG2, STK10, CDC37, RAP1A, PGK1, ITM2C, LGALS1, DNAJB1, PTPA, COMT, TMEM185B, PSPH, MAVS, DARS1, PSMC2, HSP90AA1, CDC42BPB, RPL35A, RAP1GDS1, PGD, RPLP2, CSNK1G1, BMPR2, WBP2, F5, GFUS, PKP3, ACTR1A, KRT17, COPS6, MTHFD1, RPL18A, SH3BGRL3, S100A7, JUP, HGFAC, SRGAP2, SLC5A3, PLEKHF2, ACTB, PAFAH1B1, ACSL4, IGF1R, AKR7A2, SLC6A8, PYCR3, COPS4, MAP2K1, TGFB2, BAG3, CAND1, S100A9, TNC, SNX9, NID1, APRT, SLC7A1, GAA, TSPAN9, AP1M1, WASF2, ADGRG1, AGFG1, ARPC2, MPZL1, FBL, SUSD6, GRTP1, MAPKAPK3, AFDN, VDAC2, CDC50A, STMN1, PSMD3, RAB35, ARL1, TENM3, SFN, ETFB, NF2, ABTB3, PPP2CA, RPLP0, DDX17, GP1BB, KPNB1, STX8, OAS2, CAPZA1, MYO18A, LYPLA2, EFHD2, RAB14, DCUN1D3, MDH2, GFPT1, ALDH1A3, BANF1, PLEC, ABR, ITGB3, GNAQ, CLEC11A, EPS8L2, TUBA1B, YARS1, ALDH9A1, ATP6V0A1, ITCH, TOMM34, MASP1, GLO1, SERINC5, ARG1, SNRPD3, EIF4A1, FMNL2, UBE2M, SF3B3, EIF3A, F13A1, ALCAM, FERMT1, CAPZA2, CALM3, CD151, NUDT1, RUVBL1, DNAJC5, EEF1A1, ATP5F1B, TNS3, EIF5, CPNE1, SORD, RHOB, DNAJA2, PSMC4, TNFRSF10B, SLC4A7, ERBB2, SACK1H, PDCD6IP, DAAM1, LGALS3, EFEMP1, NRAS, GABARAPL2, KIF23, RAB18, PIP, RAPH1, SLC1A4, MPST, GSK3B, UTRN, PLCB3, ANXA11, TINAGL1, KIRREL1, EDIL3, TPM4, PLXNA2, RPL6, SHMT1, PIP4K2A, NDFIP1, RPS10, PFDN4, LAMP1, STAMBP, PEBP1, STX4, RAB1A, SCAMP1, ILK, USP6NL, ANO6, CNN2, ARL3, RPS5, PYGB, RGS19, PABPC1, EPB41L2, FKBP4, STX3, SWAP70, LARS1, SLC2A9, EFNB2, TJP2, GNA11, DLG1, ATP1B1, SMURF2, SERPIND1, PKP4, LAP3, TUBB4A, RAB32, MAPK1, EHBP1L1, STOM, DLST, CSTB, PXN, LRRC57, ACTR2, AASDHPPT, RALB, NOP2, GGT1, PSMD9, LTA4H, ESD, AP2M1, PRKAA1, AIDA, RAB21, RGS20, DIAPH1, TMBIM1, STUB1, FABP5, FASN, PPP1CA, PEF1, CAB39, KRT1, UBE2K, HSP90AB1, BSG, ERBIN, BAG2, TMEM165, RPSA, NDRG3, KRT2, H2AC1, CRYZ, EHBP1, LIN7C, UNC45A, CASK, MARVELD2, DSTN, TMEM59, PSCA, TMPRSS4, RAP2A, RPS8, PDCD5, SLC38A2, COG2, MPZL2, AIP, TALDO1, SERINC3, S100A14, RNF149, PLS3, JAG2, NIBAN2, TANC1, DCBLD2, VTA1, CD44, BZW1, PSMD13, VPS26A, NAA15, PRKDC, RPS13, USP9X, PFN1, NCK1, COG6, SMS, HARS1, CD276, PRDX6, VWF, COL4A2, SLC12A2, RTRAF, FJX1, AXL, DCD, CHMP2B, YWHAQ, PSAT1, SLC44A1, SLC16A2, IL1RAP, NMT1, NAPG, FN1, VPS36, MARCKSL1, RHOD, TOLLIP, STXBP2, RPL26, SPAST, CHMP1B, DDR1, LDHB, TRAF3, RANBP1, ZDHHC5, MARK3, RHOBTB3, AREG, RAB23, PAK2, LOXL2, MBP, ARHGDIA, ITGA4, CMIP, EIF3J, ADAM8, GNPNAT1, NME2, F3, VPS37C, NHERF2, FTL, CDCA3, COPA, DYNC1H1, DNAJB11, TGFBI, TPI1, ITGB1, GRK5, CTSH, YES1, RPL7, PPL, ACTC1, SERINC1, SNRPD2, KRT6A, CLMP, ANKRD24, SLC1A5, EVA1B, NONO, ARHGAP1, DBNL, DSG1, LRRC8A, CLTA, YWHAG, DNM2, UEVLD, NAPA, PSMD5, HSPA5, SLC19A1, SCAMP2, CSNK1A1, RAN, SERPINB2, YWHAZ, NHSL3, SHC1, TGFBR2, PPIH, PSMB4, GCLM, ADAM15, TSPAN1, HNRNPH3, TNNI3, PLIN3, RARS1, SNAP23, TBC1D10A, MCM7, SEPTIN7, SERBP1, MATN2, FLNB, GNPDA1, LPP, SLC30A7, RTCB, SLC16A3, ITGA6, ATP6V1A, RPL14, APLP2, ALDH7A1, SRM, FAT2, PTAFR, PLSCR1, PA2G4, DRG1, MCM5, ASNS, STAT1, RPL10, PKP2, PSMD2, TXNRD1, RPL3, TXN, AMDHD2, JPT1, ATP13A3, CUTA, UGDH, DAGLB, EEF1E1, CCM2, RAB11B, PSMD14, CHMP2A, TBCA, FLRT2, TSPAN3, VPS37B, ATP6V0D1, TGOLN2, RPL30, TWF1, TBC1D10B, CHMP4A, NRP1, LASP1, FTH1, AJUBA, MIB1, PPP1CB, GLTP, PLP2, NDRG1, CD82, PTPRK, HCAR3, ITGB6, STIP1, KRT9, PPIB, EIF3E, TTN, VTI1B, PTP4A2, BAIAP2, LYN, CDH3, TNS4, RPS15A, PSMB8, DHX9, PARP4, KRT38, SERPINB12, CHMP4B, RACGAP1, HLA-F, KRT34, TUBA1A, PDCD6, SMC3, RAP2C, PSMD6, RIPOR1, BCL2L12, COL4A1, PROCR, HPCAL1, HEBP1, ABCC1, ATXN10, LAMC2, PLCD3, FHL2, COTL1, PDCD10, TNIP2, HSPA8, TRIP6, FGD1, RPL4, TSKU, RPS12, DNAJA1, ELOB, MSN, EHD2, TUBB4B, IPO5, GPX4, PTPRS, RAD23B, HNRNPK, CYB5B, AMIGO2, PSMB1, VAMP7, SH2D4A, TRIM25, PGAM1, RAB8B, TMED2, COPS8, RHOA, MVP, CSK, USP5, PARK7, VCL, DOCK9, EFNB1, ATP2B1, RANGAP1, ARPC1B, GANAB, KIF5B, GRB2, ST13, SPINT2, GNA13, SNRNP70, HRNR, TAOK3, CRIP2, VAV2, RAB1B, GLIPR2, RAB31, PRKAR1A, FLOT2, VAMP2, SPRYD7, PSMB2, FRMD6, GNB4, EIF3B, MVB12A, CXADR, CD46, MCC, CHP1, GNAI1, SLC25A4, DUT, USP14, ABI2, SIRPA, BET1L, PARVB, BZW2, ST14, GOLGA7B, PITPNB, CLEC2B, OCLN, VPS29, RAC2, SEC23B, EXT1, STX7, CAV2, CLDND1, ELOC, PPP1R13L, COPE, LAMB3, ANXA8, EIF4A2, H3C1, ICAM1, CCT8, BST2, NUTF2, PSMB9, CALML3, RAB5B, CASKIN2, PPP1CC, SLC29A1, TPM3, SCRIB, EIF3L, XRCC6, ECE1, COPB1, RHOG, CD9, ADAMTS13, RPS11, ARL2, FGFBP1, PI4KA, PREP, EPHB3, RPL27A, PSMD12, ABHD14B, IGSF3, SH3GL1, HSPA9, ITGA2, GOLIM4, DDX3X, THBS2, TM9SF2, MTOR, PNP, RAB7A, MYOF, SCFD1, PSME1, RCC1, PHGDH, INPP5A, RPL11, PPP3CA, EMB, TRAF1, CS, CD59, ANXA5, KRT13, NUMB, CAPN1, PSMA1, LGALS9C, RND3, KRT16, UBR4, ADAM9, NUDCD2, RAC1, DLG5, UMPS, EIF2A, CTDSP1, SSB, BROX, PTPRJ, IPO4, AHNAK, SNX17, CHMP4C, MYO1E, SRI, XPO1, H2BC21, ROR1, ATP1B3, C1orf116, BID, TOM1L2, DDX5, PMEPA1, VPS4A, IFIT1, CLIC4, MYO1C, OLFML3, NIBAN1, COL18A1, SLK, SPAG1, MEMO1, GNG12, VPS28, DSG3, GIPC1, TNFRSF1A, EHD4, TES, HSPA6, SNRNP200, WARS1, COPB2, NHERF1, IST1, PXDN, KIAA2013, EPHA2, EFR3A, RASAL2, GDI1, CSNK2B, PTPRA, ARPC3, EEF1G, PLEKHA5, CCT2, HEXB, FAM234A, DNAJC7, PTPN23, TSPAN14, PLSCR3, CD2AP, RNH1, NINJ1, STAM2, MIF, MYO1D, GALNT1, DDB1, CD63, ABTB2, ITGA5, TKT, BAG5, TM9SF4, LSR, CTTN, ERGIC3, TOP1, APOB, MYO1B, PSMA2, IQGAP1, HNRNPH1, NOTCH2, MFGE8, TAGLN2, PFKP, EXOC5, SDCBP2, GNA12, SLC20A1, TRAF2, CSE1L, TIGAR, ARPC5L, PTTG1IP, IDH1, GPS1, MMP14, EFTUD2, RBBP7, PRKCB, CDH13, ARF4, ABCC4, ACTL6A, FN3KRP, IGF2R, PRDX5, DAZAP1, CLDN12, ATIC, HNRNPF, KRT78, CCT5, CCNB1, ARHGEF39, B4GALT1, APEH, GOT1, ITGA3, FAS, GJC1, DDX1, LHFPL6, KARS1, CAPN7, HNRNPR, PPP2R2A, TTLL12, IGFBP3, TIMP3, DERPC, PPFIA1, IFNGR1, IL6ST, ACTR3, S100A8, SQSTM1, LMAN2, RPL9, CSNK1G3, WIPF2, TSG101, YKT6, PFDN2, HSPA1L, CD47, LCN1, PCMT1, CAPZB, LRSAM1, PHLDA1, MAP1LC3B2, RPL28, PLEK2, PRPF19, SLC39A6, ZNRF2, PLK1, SND1, HGS, PACSIN2, RAB13, FLNA, ZYX, SPART, TSPAN15, HSPA1B, LHFPL2, CD109, PDIA3, TRIP10, RPS18, ANKFY1, IPO7, OXSR1, LAMC1, CDH1, TFG, NECTIN2, CHMP3, THBS1, GAPDH, ANXA4, GMFB, CNDP2, LGALS8, LAMA3, WASL, TNFAIP2, CHMP1A, SNX12, KHSRP, SEC23A, OAT, KCTD12, AHCY, RAB5A, WWP2, ETF1, CNP, THBD, RALA, HNRNPD, FAT1, KRT84, RPL13A, ARF5, PPP1R14B, ARVCF, KRT85, ITGAV, TUFM, AP2A1, DDX19A, SUGT1, FKBP1A, SERPINE2, VARS1, SDC4, TNFRSF10A, FARSA, DNM1L, ALDH1L1, COPS7A
